Paper: PMC64809
Gene lists read by software from the paper's tables and supplementary files (Rummagene). Names were converted to human gene symbols, whatever the organism studied; row order is not kept.

Column: RR-3-1-11.nxml--Cytokine
Caption: have been shown to be capable of producing a number of cytokines (Th1 type: IL-**2**)  Airway smooth muscle (ASM) cell-derived inflammatory cytokines, their target cells and effectsIL-1IL-2IL-5IL-6IL-11IL-12IFN-γLIF
Genes (6): IL11, IL1B, IL2, IL5, IL6, LIF
